Paper: PMC7518957
Gene lists read by software from the paper's tables and supplementary files (Rummagene). Names were converted to human gene symbols, whatever the organism studied; row order is not kept.

Column: CTI2-9-e1162-s003.xlsx-Sheet1-Suppemantary_Table_1_Selection_of_up-_and_downregulated_genes_in_CD163-deficient_macrophages_after_LPS_stimulation_compared_with_WT_macrophage
Caption: To investigate the relationship between LPS‐induced inflammation and CD**1**  Click here for additional data file
Genes (14): CD40, CD69, CX3CR1, CXCL10, CXCL9, GBP5, ICAM1, IL15, IL17A, IL2, ISG20, NOS2, TNF, TNFSF10

Column: CTI2-9-e1162-s003.xlsx-Sheet1-Unnamed_5
Caption: To investigate the relationship between LPS‐induced inflammation and CD**1**  Click here for additional data file
Genes (10): CD81, CSF1, CXCR4, MMP13, MMP27, MMP8, MMP9, MRC1, TIMP1, TIMP3
